Gene lists read by software from the paper's tables and supplementary files (Rummagene). Names were converted to human gene symbols, whatever the organism studied; row order is not kept.

Genes (1317): PPM1G MESD XPO1 IPO5 COL12A1 COPB1 IQGAP1 SCGN LSAMP MYH9 NUCKS1 FXR1 COPS6 TPPP3 LCP1 OGDH MSLN DNAJC3 NAP1L4 EIF3D SUB1 HYDIN UBE2L3 ATP6V1D LOXL3 CTSB EIF3L CAPZA2 GSTO1 MXRA8 PPIH USO1 ATP6V1A LANCL1 COL1A1 CADM1 DLAT CLTC CRELD2 GSTM2 EPRS1 PLEC PTBP1 MPI IDH2 RARS1 ISOC1 HSP90AB1 GMPPB MAN1A1 ANPEP PCMT1 ANP32E HEATR1 SBDS HSPE1 TAGLN3 NUDT3 OLA1 PDLIM1 OTUB1 ACO2 RPS3 DPP3 AP2B1 FLNA EEF1D DHRS11 YWHAG C1QTNF1 CZIB FCGBP AGL VCP ECM1 S100A4 SELENOP GSN EMILIN1 DDAH1 EIF3E ACAA1 ATP5F1B FH MAPK3 THBS3 CBR1 PSMC4 PRRC1 MATR3 FBLN1 S100A10 AP2A1 CTSC TXNDC12 ISLR HPRT1 SNX3 PCDH1 CTNNB1 HSPH1 COPE ELAVL1 LAMP2 RAB7A AARS1 ATP6V1H CD109 LAMA1 ADIRF PTK7 IL1RAP GRIPAP1 S100A11 CTSD HSPA8 LPP YARS1 SNX6 FERMT2 SERPINE2 GSS GRN AVP METRNL CDH2 SCG3 CHID1 ASAH1 LSM14A GNAO1 SORBS2 ATP1A1 IDH1 SPTBN1 PARVA DENR TPR HCFC1 BMPER VWA5A DSP ATP6AP2 CAPN2 EIF4G2 EEA1 RACK1 TPT1 TUBA4A ADAM9 PGLS SPON2 HNRNPA3 CUL2 MVP ATP5F1A TNXB BAIAP2 CCN4 RANBP3 RNH1 LAMB3 INHBA NARS1 TOLLIP GSTA4 MCTP2 IGFBP5 CD248 MME PPP5C RAB23 ANP32A SIL1 PSMA2 EZR ELOC MFAP5 CRABP1 RPL5 DNAJB4 CDH13 PPA1 NFASC BANF1 EIF3F CBX3 TNC P3H1 SIAE CPPED1 BAX ALDOC PDLIM5 NPC2 PACSIN1 RPS18 GDF6 MTURN MYL6 RPS20 GNB2 SNRPD2 CAT CNN2 HNRNPC RPS11 POSTN GPI SSBP1 UAP1 SPOCK1 EEF1A2 TP53I3 HSPD1 CACNA2D1 RPS21 HDHD2 DDX1 CFL1 ENO3 PLS3 VPS35 TJP1 RRBP1 ALDH1A3 KTN1 TFRC FN1 PFKP PSMD7 MDH2 TUBB PITHD1 PAPPA CAPZB PPIB RPS28 OGN TGM2 PRKAR2B AHNAK GDI2 COPB2 CFH ATP6V1B2 ACYP1 GFPT1 CFL2 SDCBP DPYSL5 ALDH18A1 ARL3 LUC7L2 ACAT1 AKT3 CKMT1A SPAG9 FKBP3 CALU ENO2 UCHL3 RANGAP1 TATDN1 FGG FDPS P4HA2 PGM2L1 COPA RBP1 CPA4 ACTN4 CD59 CTSZ ALDH1A2 HGF TXNL1 SNX1 HEXB OLFML3 IGFBP4 CPXM2 RUVBL2 EXTL2 GNPDA1 CMPK1 CRK ADH5 QPCT COL4A2 ARPC3 FSTL1 SPOCK2 IRGQ PPM1A KIF5B VBP1 TMOD3 HSPA13 GBE1 CRMP1 ARCN1 PDIA3 ENO1 MTPN FUCA2 DLD PHGDH RUVBL1 XRCC5 HGS NNMT RAB14 TCP1 SF3B2 SF3A1 AOX1 MMP9 PSME3 CALB2 CKB PFDN5 MMP1 DNAJB11 PSMA1 PFKM FBN1 ACLY CNPY4 RDX LGALS3 PAFAH1B3 NUDT9 STX7 IPO7 ME1 GNS NUCLEOLIN RTRAF NHLRC2 ETFB PSMD12 LSR CUL1 MGAT1 PAFAH1B1 PGM3 TIMM8A PSMC6 SMPDL3A NANS RPS3A GAA STAT1 HTRA3 TPD52L2 FST STAM RAB3D FTH1 ATP6V1C1 RPSA SNX2 PITPNB DCN TIMP3 FAP PSMA4 PYGL MRC2 PPP1R12A PLOD3 DSC2 NME1 TARS1 PSMB6 ACTR3 MYH10 HINT2 LAP3 SERPINH1 PSMB2 EML2 BIN1 ECHS1 MASP1 MTHFD1 PFDN2 MYL9 MACF1 MAMDC2 PLXDC2 COL8A1 C1S DNAH3 PTPA PSAT1 SOD3 GMPPA RPL23A BGN RABGGTB CCT7 PGD EHD1 PABPC1 LMNB2 PSME2 B4GALT1 ARL6IP5 STC2 TPD52 UBE2I API5 DPYSL2 SERBP1 BUB3 STX12 BDH2 PDXP COL6A1 PLTP PSMB5 SOD2 KHSRP INA ANXA6 CST3 LTBP3 COL6A2 GSTM3 AP1G1 MAPRE3 WDR1 FBXO2 RPS6 NEDD8 COLQ SCG5 RO60 PFDN6 PAM SRSF2 LAMA3 G3BP1 GNG12 STMN1 PSPC1 PLOD1 C1QBP SEC24D GLUL CST6 LAMA4 ACTN1 VCL DBNL CAPRIN1 TXNDC5 CXCL1 ALDH1A1 EIF3M MANBA GALNT10 EXT1 CYB5A SNRNP200 TWSG1 SERPINB6 ALCAM ACADVL SFN PTGR1 HNRNPU CDH11 LTA4H GOT2 NUDT4 BZW1 PUF60 PLEKHA6 DSTN MATN2 PSMD5 CCN2 RPS25 COPS5 PDAP1 UGP2 HTRA1 TBC1D22B PCBP1 ETHE1 TUBB6 PGM2 MMP14 PFN2 MIF PSMB1 SRSF1 IGF2 PNPO APP FLNB CAPG RTCB MANF LAMB2 WNT5A RAB21 CHMP1A MAPT CAST EIF3I COPS2 TSN PDIA6 CAPN1 BTF3L4 PLIN3 PEPD HEBP2 IL6 AHCY DBN1 PCSK1 NDUFAB1 CHST14 OXSR1 ANXA7 LMAN2 RPL30 SRI MSN PRDX4 ANXA1 NAXE NSFL1C PXN CRISPLD2 PTPRF SUCLG1 G6PD AGFG1 SCARB2 NAP1L1 HNRNPA2B1 RAB5B CNN3 PDCD6IP TGFB1 DAZAP1 CSTB BLMH RPL13 NONO ALDH2 CTPS1 CCT8 MMP2 RPS8 STRAP LAMC2 ACOT7 RIDA PRELP PAICS EIF5B ATP6V1E1 LMAN1 CTHRC1 EIF3G LDHA SLC3A2 PA2G4 RTN4 BTD UBA2 LSM8 ANGPTL1 TXNRD1 PPP1CB FAM3C EIF4E UGDH NLN PPP2R1A LIPA SH3GL1 MYH14 NPM1 IGF2R CAPZA1 PURA CTTN PTMA ARPC2 HSPB1 GRB2 HNRNPK CD82 LZIC FBLN2 PRDX3 FABP5 GYG1 PSPH DCXR P4HA1 PNP ADAMTS1 LGMN HNRNPUL2 IGSF1 IGFBP7 MAT2A DCTN1 EFHD2 SEC23IP CTNNA1 GAPDH THBS4 EIF3B FLNC XYLT1 PAFAH1B2 CORO1A CXCL5 CARTPT TRAP1 UFM1 RPL6 S100A16 ADAM10 HAGH FUBP1 VTN RPS16 ANGPTL2 SPON1 LGALS1 IGFBP6 ADK ZNF207 ARHGDIA LOXL1 TOM1 SNX5 COL7A1 ALDH9A1 VGF AGR2 NHERF1 NPTXR HNRNPAB PSMB4 NT5E SH3BGRL3 CSE1L NRP1 LYPLA2 SOD1 CRIP1 CCT4 PFN1 HDLBP PSMD4 UBQLN1 VASN GLO1 TIMP1 RPLP2 ENPP2 COL11A1 EMILIN2 SF3B3 APLP2 HNRNPF S100B PRKAR1A TPM4 CLEC11A QSOX1 HSPA9 TKFC EFEMP2 REXO2 UFD1 KARS1 THBS1 HIBADH DBI EXT2 PRDX6 VWA1 GSR NACA TNFRSF12A SELENBP1 UCHL1 PSMD8 CUL4B RPL19 RPRD1B MYLK OSBP COL18A1 NPLOC4 SERPING1 TRIM28 DCPS GM2A TNFAIP6 HSPA4L PSMD3 ITM2B WDR44 ADPRS PPP1R7 VPS28 CNN1 FNTA CMAS ABHD14B PRCP BCAM RPS9 SFRP1 TF HYOU1 YWHAH SCG2 ERAP1 SMS FKBP5 CANX HDGFL3 HEXA SERPINE1 COL4A5 PDIA4 CTSA FLT1 DLST EIF4A2 SEC13 PAMR1 NUCB2 CRKL LOX TMPO GNPDA2 TXN LDLR RAD23B SYNCRIP PDGFC APEH PPIL1 GNPTG FKBP1A P4HB PSMC3 PSMD11 TPP1 H4C1 CSPG4 UBE2K HMGB1 ATP5F1D RPL7A AKR1B1 CBX1 PSMA5 ARPC1B GET3 ACTR2 MMP3 VAT1L PREP CAD TXNDC17 ARPC4 PPME1 CAVIN1 SKP1 PAK2 HDGF LAMC1 DSC3 EPS15 AP1B1 ACTR1A GALNT5 LGALS3BP RNPEP CCDC57 EHD2 BPNT1 USP47 PCSK1N BLVRB SDF4 COTL1 APOE SRP68 FAM114A1 CSF1 MINPP1 NES PPP3R1 EEF1B2 PCBP2 SH3BGRL MAP4 CHGA DDB1 AKR1A1 NPTX2 FAH TNPO1 ERH ZYX FMOD LSM2 SCFD1 DPYSL3 PRKCSH DARS1 ALAD HTATSF1 RBP4 ANKRD24 NUDT21 SERPINB7 RPL10A PTPN11 GALNT6 PCOLCE PKM ABAT COL5A1 CPQ SRPX COL1A2 COPS3 CDC37 HMGB3 WARS1 LAMB1 PSMC2 PACSIN2 PPIA EIF3A ILF3 DUSP3 C1R STIP1 PSMD1 OS9 ERP44 XDH SF1 OSTF1 LAMA5 APOD B2M F3 CTSF NAMPT PLOD2 ILF2 IMPDH2 SYN1 GGH CPZ TST DPP4 NAGLU QDPR PRSS22 RAB1B EDF1 LMNB1 CHI3L1 NFU1 DCUN1D1 CRTAP FARSA USP5 FUCA1 FBLN5 TFPI CKM PDXK VIM SEC31A CROCC FASN AK1 HSPA5 RPS12 CYRIB TOM1L2 PSMC5 PLBD2 HSPA2 KRT18 PRDX5 A2ML1 PSMD9 HSP90B1 PDGFD HNRNPL NSF TES MMUT MCFD2 PSMB3 EEF2 SF3A3 CALR ABCF1 ANXA5 CLN5 HOOK3 PSMD6 GSTP1 USP7 COPG1 RAN CD63 COL16A1 CD99 FKBP10 PSMA6 FBN2 DKK3 CILP GOLM1 EIF4A1 CLTA KHDRBS1 HNRNPD F10 PEA15 MAN2A1 S100A6 CHI3L2 STOM MAP1B GPC1 CS SERPINB5 DIAPH1 AK2 EEF1G TWF2 ALDOA VAT1 RPL12 EPB41L3 NIBAN2 TXN2 CDSN UBE2M ATIC TAGLN2 CAP1 SRPX2 GLB1 ACAT2 C8B AIMP1 ERO1A COL6A3 KPNB1 RPL18 PTGES3 CNDP2 GDA EIF6 HSPG2 VCAN ELOB LUM EEF1E1 ANTXR1 SEC23A TIPRL ACP1 CCS IDH3A EIF4H PRDX2 ANP32B CD81 HNRNPR CBX5 EPS8L2 RPL3 PSAP ENAH EIF3J EPS15L1 C3 PARK7 EIF2S1 FNTB FSTL3 RABEP2 RAB2A POMC PFDN4 ERC2 GMPR2 NECAP1 CD44 SERPINI1 CLIC1 CCDC80 GNAS CADPS POGLUT1 STXBP1 TFG CRYZ SFPQ ALDH6A1 DAG1 MET CCN1 ANG MTAP RNASE4 COL5A2 CTSL PDHA1 CALD1 ATP6AP1 SH3GLB2 RPS15A MDH1 PSMB7 ADD1 VASP PFKL NUDT5 FKBP2 COL14A1 XPNPEP1 PDLIM7 TBCA SPTAN1 CD14 PCSK2 PLD3 HNRNPA0 VARS1 NAA15 SUMO1 B4GALT4 EDIL3 NCAM1 ATRN NUCB1 RSU1 GPX3 IGFBP3 PSME1 SPRR3 SNRPA PYGB EFEMP1 CAPS CMBL OXCT1 AGRN LSM3 TPM3 ANXA3 ITGA6 ALDOB HADHA RAP1GDS1 ILKAP PDCD4 LAMA2 HINT1 UGGT1 U2AF2 PPCS CAPNS1 PEBP1 STXBP5 KCTD12 NUDC MAGI3 RPL10 SUCLG2 HSP90AA1 CAND1 PYROXD2 ARHGAP1 CDC42 DHX9 FSCN1 MAPRE1 NID2 DNAH8 ESD RPS5 PSMC1 DKK1 COPS7A GMFB PSMA7 EIF3H SFRP2 COL4A6 PRDX1 DCD GANAB PDCD5 LMNA SART3 PSMD13 LRRC17 FKBP9 BMP1 CXCL6 COL15A1 PLAUR BAG3 GASK1B NCKAP1 HEXIM1 GDI1 ANXA11 ARPC1A OGA SCRN2 TWF1 MAP2K1 ANXA4 GPS1 PRSS23 MXRA5 CLINT1 CORO1C LRP1 DHDH RBKS SDC4 ACO1 HUWE1 TIMP2 ARPC5 DYNC1H1 GPX1 LDHB CCT6A BCAT1 PSIP1 DDAH2 YWHAE VPS26A CNPY2 ITGB1 MFAP2 DLGAP4 GNPNAT1 TKT RPL9 TSHB GLRX3 CCT2 MSRA SEC23B UBA3 EHD4 SHTN1 SEMA7A XRCC6 TAGLN GPC6 ANGPTL4 TFPI2 RPS4X PDIA5 GLG1 CPE RPS2 LTBP1 TPI1 CAB39 BASP1 FABP3 NAGA GART SERPINA3 STC1 GLOD4 HNRNPM FKBP4 LZTFL1 COL3A1 SNRNP70 LAMTOR5 PITPNA DNM1L ACTG1 COL4A1 PGK1 DES CSRP1 AP2S1 PRMT1 TALDO1 CLIC4 TMOD2 ROCK2 PSMA3 ABI3BP SCRN1 TPM1 MARCKS ALDH7A1 CLTB PPID LRRFIP1 GOLPH3 USP14 AK3 ERP29 RNASET2 PGM1 DCTN2 COPS4 SPARC MYDGF PSMD2 EIF2S2 HARS1 NIT2 LTBP2 CA2 RAB18 THBS2 PCNA PTX3 YWHAB CUTA IGFBP2 ARF4 MAPK1 HK1 RCN3 RAB3A CHST7 RPL27 ADAMTS2 A4GALT RAB1A GALNT2 MFGE8 SERPINF1 TGFBI AHSA1 NID1 LOXL2 CCT3 SUCLA2 SULF2 RBM12 CA12 ETF1 PPP3CB LASP1 PLAT ST6GALNAC5 HSPA4 TRAPPC3 CLSTN1 RCN1 CLU SND1 SERPINB2 ACY1 CORO1B GAS6 SVEP1 LAMTOR3 DSG2 ARHGDIB AEBP1 CFB ADAMTS12 YWHAZ TLN1 PXDN NUTF2 RPL4 GOT1 EIF4G1 SGTA PCBD1 UBA1 NPEPPS DYNC1I2 RBM8A CHGB CCT5 HSD17B10 SSB YWHAQ DDX17
Column: peerj-13-19449-s001.xlsx-Quantified_proteins-Unnamed_6

Paper: PMC12143284
